Paper: PMC11225038
Source: Rummagene, which extracts columns of genes from supplementary tables. Genes are given as human symbols even where the study used another organism, and not in the table's order.

Column: tlcr-13-06-1365.nxml-Table_3-Gene
Genes (29): ARAF, B2M, BCORL1, CDKN2C, CUL3, EPHA3, ERBB4, FAM135B, FAT1, FAT3, FAT4, FLT4, H3-3A, KMT2C, KMT2D, LRP1, LRP1B, LRP2, MUC16, NOTCH1, PIK3CB, PRKDC, PTEN, RB1, SMARCA4, STAT3, TEK, TP53, TRIO
